Paper: PMC9547242
Source: Rummagene, which extracts columns of genes from supplementary tables. Genes are given as human symbols even where the study used another organism, and not in the table's order.

Column: mmc2.docx-0-mRNA
Caption: Supplementary Tables
Genes (49): PCDH20, USH2A, GPSM2, DNAJC4, MUC13, CTNNA1, IGFALS, PLVAP, H2AC13, SMAD2, H3C3, KCNN2, SAT2, PDCD11, SLCO4C1, H2BC3, CDKN2A, IL13RA2, HMGCLL1, H1-5, MTUS2, KIF18A, KIF19, H2BC17, ATRNL1, TUBE1, DTNA, C14orf180, LTK, DIPK2B, ASPM, H3C2, MYCT1, AKR1C3, DNAJC6, FAT1, PVALB, PITPNM3, AKR1B10, BSG, CNDP1, DTL, LAMA3, H2AC16, DPEP3, DPH7, CDC6, ZIC2, HELLS

Column: mmc2.docx-4-Gene_Names; mmc2.docx-5-mRNA; mmc2.docx-6-mRNA
Caption: Supplementary Tables
Genes (11): BUB1, NDC80, DKC1, CDC6, MCM7, CDK1, BUB1B, CDC45, MCM6, CDC20, MCM2

Column: mmc2.docx-7-mRNA; mmc2.docx-8-mRNA
Caption: Supplementary Tables
Genes (6): BUB1B, CDK1, CDC45, NDC80, CDC20, BUB1
